Paper: PMC8210586 (part 4 of 5)
Source: Rummagene, which extracts columns of genes from supplementary tables. Genes are given as human symbols even where the study used another organism, and not in the table's order.

Column: JEM_20210582_TableS16.xlsx-SupplementaryTable_16-Unnamed_14
Genes (937): CAVIN1, TNS1, PF4V1, RPL27A, DENND5B, CHRDL1, TNFRSF25, SMIM5, SPINK2, KCNQ5, GRB10, MFGE8, TEC, PHOSPHO2, CRYGD, FHL2, MSRB3, SGO2, SLC9B2, TYMS, MCTP2, CDC14C, TAL1, GOLGA8A, TIMELESS, LIG1, ATP2A1, H4C13, PIR, RNF43, CTSG, MYCN, C10orf95, NUF2, RIMKLB, H1-5, PAICS, RAD54L, CPXM1, GATA1, IL12RB2, HEMGN, PTPN14, CDCA5, TRIB2, VANGL2, PRTFDC1, VANGL1, SPATS2, NT5DC2, LXN, PHACTR1, PPP1R9A, PNMT, ATN1, OBSCN, PTPRS, FREM1, NUSAP1, ZNF704, CENPK, ZNF662, STK33, LRP6, ITGA9, PLA2G6, TRPC1, ENKUR, FNBP1L, CTSW, GPM6B, PAWR, BACE2, IL40, RMI2, CST7, BCR, SPP1, HOXB4, BMP6, MLC1, KIF11, OCLN, POLR1F, TARP, BAG2, DSG2, MACC1, FJX1, DTL, HOPX, HOXA6, WNT11, PHOSPHO2-KLHL23, TAMALIN, MACIR, ZFTA, LRRC34, PTPRCAP, CYP4F2, PRTG, PLEKHG1, NPM3, DDIT4, CTPS2, CEP41, CLC, ATP5F1E, CDKN3, NIPSNAP1, ENPP3, MLLT11, CALN1, NUP62CL, HACD1, SCML4, UCHL1, LURAP1, GPX7, KALRN, TRAF5, TESPA1, FADS2, KIF14, IL33R, CHAF1B, JAKMIP2, TNFRSF21, PRELID2, ITM2A, ESCO2, NFATC2, CHEK1, TNFSF4, SMOX, TPST1, CDCP1, AFAP1L2, FN3K, ARL9, AQP10, FSIP2, TSPYL5, MS4A3, ZEB1, SMIM24, RIPOR3, ITGB3, SLC24A3, SAMD12, CD109, PCYT1B, HIP1R, TANC1, TSPYL2, TMEM263, IGLL1, PPIL2, IPO9, TLCD5, PTPN20, MSH2, IKZF2, NME7, BCKDHB, DACT1, HERC2, CDK6, CTSF, DPY19L2, TOP2A, ANKRD28, MPIG6B, FLT3, HLTF, ME3, ZNF730, PALM, SYT1, MREG, RAD54B, DPPA4, ENPP4, FAM171B, NET1, NEXN, VWDE, TNIK, GFI1B, ATP8B2, ADD2, ZNF793, BSPRY, P2RY1, PLAG1, CCND2, CEP70, ZDBF2, CKB, MUC1, ETS1, SAPCD1, VPREB1, MLLT3, SUPT3H, IGF2BP3, PGBD1, HOXB5, TEK, SLC10A5, TTC7B, CELSR3, NYNRIN, CKS1B, GNAI1, DNAJC6, PRKCQ, MAGED1, ODAD4, LRRN1, EMID1, COL5A1, ORC6, HOXA10, ERG, NIPSNAP3B, BAALC, POGLUT3, BEX5, ZNF711, HSPG2, CDCA7L, RHEX, CD59, CNKSR1, ANKRD36B, ICAM4, WDR76, SMO, TVP23C-CDRT4, KEL, MINPP1, MNMIP1, PTPRF, BAMBI, ARHGAP32, EHD3, METAP1D, RASSF8, OOSP1, CENPU, WDR35, VPS13A, SLC7A8, CD38, SPC24, ZNF462, PRDM8, ANKS6, PCLAF, POGLUT2, ANKRD36, ITGA6, CFI, CCDC34, MPL, TCEAL9, SCAI, CLGN, HACD3, AADAT, TBXA2R, PITPNM2, SH3D19, MEST, MPO, ZNF286A, ENO2, HAUS5, RBPMS, BEX1, EPX, ELOVL6, NKAIN2, NRIP1, PALM2AKAP2, RNF144A, MYB, ZWINT, WDHD1, ACER2, CYTL1, CDC45, NREP, HOXA7, BUB1, KHDC1, C9orf43, PLOD2, IQSEC3, TMIGD2, GOLGA6L10, NDN, ASS1, GINS2, MEX3B, HDGFL3, SKA3, TARBP1, GCSH, CTDSPL, SVOPL, RNF150, ZRANB3, GUCY1B1, SMYD3, LOC389831, COL6A1, OR2L3, SFXN1, CHRM3, ABCC4, TFRC, CCNA2, FBLN1, SLC8A3, SPTA1, PLEKHG4B, GINS1, GSTM2, AREG, PRKACB, WEE1, PABPC4L, CD200, ZNF681, ROBO1, AKR1C1, SLC41A1, RASIP1, H3C2, LRRC70, NAALADL2, THRB, MELK, PXMP2, HMGB3, MICOS10-NBL1, TMEM14A, THEM4, DNAH11, SIDT1, BIRC5, TLCD3A, ANK1, PRC1, HOXB3, MAGI1, LIMCH1, MYL6B, FUT8, BEND5, GPR174, GSTM4, DOK4, PDGFA, ZNRF1, DIPK1B, MYZAP, ABLIM1, GPR171, ZSCAN18, CEP55, MDK, SMCO2, MN1, SELP, AIF1L, CCN1, PLEKHA5, SPRED2, MCM4, KIT, PCDHGA12, TMSB15A, ZNF695, PLSCR4, PKIG, SLC2A5, MAD2L1, LAPTM4B, TMEM25, ADGRA3, SLC39A14, CENPM, SPTBN1, PRDM16, PLCXD1, HPGDS, HTR1F, POLR3G, CCDC138, CTTN, PROM1, ARID5B, PRELID3A, PLD6, UHRF1, CCDC180, GLCCI1, PF4, RBPMS2, LY6G6F, RAVER2, TCTN2, MSANTD3-TMEFF1, PXDN, ARHGEF10, TIMP3, BTG3, PRIM1, LZTS2, CNRIP1, FSCN1, NMU, TMEM45A, PTGER3, MND1, CHRNA3, ATL1, LRP5, SLC6A20, H3C11, MCM6, MDN1, SPC25, PEAR1, OR2L8, ODAD1, DLC1, PTPRD, ELOVL7, RASGRP3, ARHGAP33, TENT5C, MICAL3, COLGALT2, UBE2T, MKI67, CD40LG, TMEM182, RHOH, HOXA9, STIL, FGFR3, HDC, HJURP, CACNA1C, PDLIM1, MS4A2, MNS1, TFPI, XG, TET1, CENPP, SLC18A2, CHST10, GP6, KIAA1549, LRBA, ZDHHC11, AASS, WHRN, BFSP1, CBX2, ZNF677, ANKRD33B, DDX11, GGH, PPIL6, KCNK5, HMMR, LAG3, TTLL10, SLC25A15, TIAM2, OR2T8, H2AC16, MTERF2, PTPN13, TRAT1, HLF, HMGA2, LRP4, LPAR5, GRK4, TMEM237, BIVM, FAM161A, ITPRIPL1, RCL1, NMT2, LTBP1, ATP9A, TUBB4A, ZNF391, STON2, DNMT3B, SLC27A2, NSD2, NR4A3, IGSF10, JCAD, ZBTB8A, CENPI, TRIM58, PREX2, ADGRG6, SULT1C4, MAPK11, MPPED2, SLC35F2, KCNJ12, MORN4, AKR1C3, HELLS, ZNF112, SYTL4, SLFN13, ARMCX2, CENPH, NLRC3, TXNRD3, CHCHD6, SORBS1, PTGDR2, COL24A1, ANGPT1, SCMH1, SLC2A1, FERMT1, ZNF367, MFAP3L, OR2AK2, MTHFD1L, KIF20A, CDC42BPA, ZNF608, NAP1L3, ZNF660, SERF1A, H3C10, BACH2, TCF19, MFAP2, PPP1R14A, CPA3, SPAG16, CDCA7, EPCAM, PLCB4, ASPM, CACNB2, OR2L2, MEX3A, CALD1, RYR3, RECQL4, RADIL, A2M, TESMIN, BCL6B, CFAP46, HASPIN, BEND4, FAM169A, SERPINH1, MALRD1, CCNE2, ADCY6, CDH1, GSTM1, ADAM22, STAP1, SETBP1, TTC28, SALL2, DHCR7, CFAP68, KLF1, ZMYND8, BMERB1, CD69, TMEM97, ITM2C, NR4A1, CDT1, HOXA5, CLSPN, P2RX5, CRYM, RAB27B, BCL2, IL18R1, UNG, DPP10, STARD9, STAG3, SCD, NOL4L, PROS1, OR2W3, TMEM64, C20orf203, IGF2BP2, IQGAP3, EVA1B, SEPTIN1, PPAT, SPRY1, ARHGAP42, RRAS2, MYO5C, DNAJC9, MMRN1, AMIGO2, INSL3, FANK1, CCDC152, CIT, DHCR24, SPOCK2, SLC38A1, ASNS, JAM2, CDC14B, SV2A, NR1I2, MCM8, TFR2, EREG, PGAP4, BEX2, KANK1, EPDR1, RAB38, C1R, OXCT1, ICA1, ALDH18A1, CCDC102B, SIK1, PPT2, FHL1, PTPN7, KCNK17, CCDC120, ATP7B, SLC39A8, TPX2, ZNF519, AKAP19, H4C12, HOXA3, F2R, RSPH1, TSC22D1, SYNGR3, SCML2, NEURL1B, HSPB1, TMSB15B, KIF15, LIMA1, KHDRBS3, B4GALT2, PIK3C2B, AR, DMRTC1, PDZD8, PHC1, MEGF10, SLA2, DEFA3, TMEM106C, AUTS2, TREML1, IQCJ-SCHIP1, DLG5, BRCA1, H2AC17, STXBP6, GRAP2, STOX1, RAB23, SMIM10, BMAL2, SLCO4A1, DLK1, APOC1, EBPL, ZNF385D, LGALSL, MECOM, TROAP, TPSD1, NPR3, MSI2, C1orf21, MYL9, CLIP3, MYEF2, DBN1, OCIAD2, CENPF, SGIP1, SKAP1, RAB9B, DOCK1, EMCN, GLYATL1, TONSL, SERPINE2, ST8SIA6, SGPP2, KIF2C, TRO, GPRASP3, AEBP1, ACRV1, GP1BB, DNAH14, NDC80, SCHIP1, GNG4, MTHFD2L, ZNF256, H1-3, CFH, MED12L, NT5M, CRACD, GUCY1A1, PARP15, PPFIBP1, CCL5, IMMP2L, TOX, LAMC1, KANK2, DNM3, WASF1, FZD6, TMEM121, ZNF439, RGS1, ABCB1, TTC39B, SHANK3, CMSS1, CNKSR3, CCDC171, CLSTN3, DCHS1, ADA, TPSAB1, DLGAP5, HOXA4, CNN3, EPGN, TMEM98, PCNA, PIM2, SLC25A23, EXO1, GOLGA6L9, TTC8, SOX4, CAD, ASB9, MGAT3, AUNIP, SEMA4C, FGF13, ANKRD18B, PFAS, TUBB1, TRIM6, RAD51, RAMP1, ZNF483, ANKRD13B, ZAP70, ZNF610, FAM124B, CLDN10, TIE1, KIF4A, TSLIG1, ATP2C1, SLC2A4, CTNNAL1, CTNNA3, XK, ZNF521, MGLL, VWCE, MCM7, H2BW2, SPRY2, RNF182, BEX3, PANK1, CD226, SLAIN1, CLEC9A, GNL1, MBOAT2, PDE4D, CABLES1, CRHBP, TMEM130, TARS3, FAAH2, PRSS57, SEPTIN5, NUCB2, SLFN14, AFF2, CENPN, C1QTNF3, HPGD, SEPTIN6, PLS3, SFXN2, BCAT1, PLEKHA4, ZNF154, S1PR1, ENDOD1, GALNT14, STRBP, IL5RA, GSTA4, ALDH5A1, HMGN5, CLU, TMEM44, GNG11, GPSM1, PHLPP1, TAF4B, GPC2, MCM2, RCOR2, FAM117A, TMEM200A, LEF1, TSBP1, GLOD5, MPDZ, DEPTOR, RPS6KA6, PBX1, INPP4B, P2RY14, MCM3, PHGDH, MYH10, RFESD, SLC45A3, FOSL1, CDC25A, MTURN, PRG2, CA8, MAP7, LIN28B, RBFOX2, NUDT11, HES6, AMOTL1, RIC3, SH3BGRL2, ITGA2B, MRC2, GLYATL2, H2AC11, STAC, GSTM3, IL17D, STYK1, ARHGAP22, DSCC1, DDAH1, ADGRG1, GNAZ, C17orf107, DEFB109B, SRSF12, USP11, CD34, DYNC2I2, TAFA2, LIF, LDOC1, HMGA1, CAVIN2, MARCKSL1, GABPB1, CCNB1, STMN1, DACH1, CGREF1, GATA2, PPBP, HYAL3, PRKG2, CIB2, PRXL2A, CKS2, RHOBTB3, BRIP1, EXTL2, GINS4, ACSM3, SOCS2, MZB1, MEIS1, TTN, STAMBPL1, CFHR3, TPM2, SAMD13, KLRG1, CYYR1, ENOSF1

Column: JEM_20210582_TableS16.xlsx-SupplementaryTable_16-Unnamed_15
Genes (788): LCK, OAS3, IRF9, RCBTB2, TMEM229B, SNN, CD4, TMEM71, SMPDL3A, TNNI1, TBC1D9, TLDC2, CRYAA, LPAR1, CLEC7A, CTSZ, IRS1, FCGRT, TMEM144, VNN2, FRMD3, TYROBP, EPSTI1, EVI5, ULK2, KLF11, FCER1G, TMEM176A, CTBS, SMAD9, MPP7, MVP, SRD5A1, DPEP2, C5AR1, GLT1D1, SIRPG, TM6SF1, BRI3, KRTAP9-4, KCNJ2, PPFIBP2, RNASEL, ADGRE3, HLA-B, ITLN1, APOL3, ANPEP, NCAM1, IL10, LRRC74A, IL17RA, DTX4, CAMK1, MS4A7, TIAM1, TNFAIP2, CHST15, PVR, KRTAP26-1, TXNIP, N4BP2L1, VMP1, VSTM1, VSTM4, PLA2G7, GPR155, MAFB, STK17B, OLFML1, CD1E, LILRB3, TMOD2, ARRDC3, EVI2A, PILRA, EXT1, PLEKHG3, RPH3A, SLC35F6, CCPG1, LPAR6, RAPGEFL1, ERG28, CCL3L3, FGR, ITPKB, NIPAL1, CES1, ZNF615, C3AR1, LILRA1, CMTM2, KRTAP12-3, PADI2, SYCP3, KDM7A, IFIH1, ST8SIA4, DHRSX, FBP1, SLC15A3, LILRA2, HSPA6, ZBP1, PEX12, FBXO27, SNX10, COLEC12, CPVL, ZNF592, AOAH, HCK, PGA3, RIPOR2, ZNF780A, LFNG, CPED1, SPOCK1, DAGLA, FCAR, MPZL3, REC114, DOK2, FCN1, CCL4, C11orf87, SLC2A6, DYSF, SLC26A11, BTN3A2, CARD6, RSAD2, FGD2, RAP2B, HLA-DPA1, CSTA, MYH15, RHOQ, KRT222, SLF2, GDNF, LILRB1, SEZ6, PKD2L1, RUNDC3B, GNS, ST6GALNAC2, ENO4, CX3CR1, FOLR2, CA13, PGGT1B, ARAP3, STAT1, CAMK2D, SLC6A12, TUT7, SECTM1, OAS2, ZNF385A, TREML4, RNF13, FBXL16, TMTC1, FGD6, TLR6, UTS2, PLEKHO1, ZFP36L1, TDRD6, GRIN3A, APOL4, ZNF613, CD93, ASGR1, KMO, FXYD6, APOBEC3B, CARMIL1, FCGR2C, C10orf120, SLC11A1, HPSE, OCEL1, NPPA, NCEH1, KCNK6, TGFBI, GBP3, OTULINL, ACVRL1, PID1, CD14, FAM13A, MARCHF1, MOSPD2, LOC728392, USP18, SERPINB9, VSIG2, PDE4A, ZBED11, PECR, CSF2RA, LOXHD1, KRT23, LILRA3, CLEC4A, SAMHD1, OR1A2, MPEG1, FCGBP, SLAMF7, IL10RA, CCDC178, TNFSF10, CCL2, WLS, HSPA1A, MAGI2, ARHGEF3, EPS8, ABHD12B, GLIPR2, XAF1, TMEM154, SERPINA2, IL15, S100A8, LST1, AKNA, NRP2, SCGB3A2, S100A9, FAM110A, CD68, CAST, MPV17L, LILRA4, CAMSAP2, KLF2, MYO1E, NAGK, ALOX5, CXCL16, MS4A6A, IQSEC1, TNFRSF10C, KCNE3, IPCEF1, CYP27A1, RXRA, DPYD, BCL6, UEVLD, ITGB2, SHTN1, CIMAP1B, LILRA6, ADRB2, CLEC17A, CHURC1, CXCL11, PXN, NADK, ZNF180, BATF2, CRTAM, CR1, TMIGD1, RBM47, ACVR2A, PDE4DIP, MYOF, SIRPB2, IFNGR1, TIPE2, NABP1, IQSEC2, SASH1, IFI30, ADAM19, CLDN23, KIAA0513, OTOGL, CYP1B1, MS4A14, LRP1, MKRN3, VASP, TREM1, TMEM121B, NUAK2, RHCE, RNF166, APOL2, SH3BP5L, SLC18B1, PTPRO, TIGD3, BCL2A1, IFIT5, FPR1, RNF149, CCR1, C10orf105, TSLIG1, OR4X2, NCF2, IL27, TMEM191B, BRINP2, SIRPB1, GIMAP2, GIMAP5, ADAM8, PDP1, SCO2, S100Z, POU3F1, SNTB2, CBX7, PLEC, SELENOV, LRRC25, TNFSF14, CATIP, TCN2, SIGLEC9, RIN2, AIM2, TMEM132A, CD300E, TCP11L2, SIGLEC7, DISC1, SEZ6L, ACOX1, CD180, CDA, ZBTB49, IRF4, CTSB, FPR3, LGALS3, ENC1, ELOA, SGMS2, VKORC1, RHBDL2, RTN1, CD300LF, CXCR2, LY6E, KLF6, TLR7, ARHGAP24, PPM1M, RIPOR1, CCR5, RHPN2, RARRES1, RBP7, GIMAP4, RESF1, NFAM1, MILR1, KYNU, ABI3, DMXL2, NOD2, LGALS2, FBXW10B, CARD16, ABCC3, CERT1, RGS2, MTMR11, CASP1, CLEC12A, RHOB, CLEC1A, ABCA6, ITPRIPL2, FRAT1, GBP1, CST3, CKAP4, POU5F1, APOL6, GASK1B, DIO1, RIGI, VNN1, CD163, SIGLEC1, ST6GALNAC3, CPPED1, NUMB, LILRA5, HMOX1, HRG, ASPDH, KCTD11, DEF8, TNFSF13, S100A12, RAPH1, IFIT3, HVCN1, APCDD1, CPQ, UNC5A, DUSP18, BIRC3, CFAP43, ZNF532, NCF1, GPR132, MTIF2, SMTNL1, PPP1R3D, FYB1, SGK1, TLR4, SULT1B1, CUEDC1, KBTBD7, TMTC2, SPR, CASP8, THEMIS2, TAP1, COTL1, OR52K1, AQP9, MX2, DAPP1, SAMD4A, CDC42SE1, HK3, CLEC3B, SGCB, CPAMD8, TMBIM4, BBC3, OGFRL1, PNOC, JAML, KCNRG, TMEM176B, MICAL2, ITGAM, CTSH, PSAP, ZBTB3, DCPH1, ZC2HC1A, GPR65, TAB1, GPR34, IER3, MX1, PLAAT3, PLXDC2, IRF1, SYNE1, ANG, TAGLN, ZNF449, DDX60L, RHBDF2, OASL, SIGLEC11, SLC5A4, SYNDIG1, CLEC4F, SLC51A, NLRP1, TSHZ3, ARHGAP26, PIANP, F5, LILRB2, SLC46A2, TNFSF8, ZNF484, NFU1, LIN7A, PALLD, CATSPER1, ZNF217, FTHL17, CTSS, CC2D2B, ZNFX1, SLFN12, ARHGEF10L, CDC42EP1, CD300C, PDK4, RASSF3, PLBD1, OR5A2, MEFV, OR52K2, GIMAP6, DUSP22, MAML2, IL1RN, CHN2, RNASE4, RNF175, MEGF9, IFI44, ASAH1, UBXN11, STAB1, USP15, HORMAD1, ZNF467, IFIT1, SLC46A1, CRYBG3, PTPRE, LY96, ALDH1A1, GPBAR1, CYBB, IL13RA1, TMCC3, FGL2, CYRIA, GBP2, F2RL1, CCR2, DUSP6, ITGAX, SCRG1, SAMD9L, ACBD7, GABBR1, LYPD5, USHBP1, SGSH, LRRK2, PLD2, CCDC149, C5orf58, EGR2, SNTG2, ZNF703, CD300LB, CD101, ASGR2, FAM43A, SNAP91, CSMD1, ACP3, SLC6A6, OR51B6, S100A11, PELI3, VIPR1, OSTM1, ADGRE2, CLMN, ABAT, OR9Q2, ADA2, IFI44L, CCDC170, SRXN1, FAM3B, IGSF6, KCNQ1, CIMAP3, APOBEC3A, TRIM72, SLC16A6, DBNL, HHIP, CDK5R1, MARCO, GIMAP7, CDKN2B, SLC24A4, BST1, ADCY9, NEDD9, TRAPPC6B, PARP9, ZNF185, FCGR3A, RTP4, APOL1, TLR1, SIGLEC5, ADPRH, FRAT2, ANKRD22, QPCT, BTN3A1, IL7, NHSL2, POPDC2, CYSLTR2, TNFRSF8, VCAN, CYTH4, VSIG4, PPP1R18, P2RY13, DDX4, ICAM1, IFI6, PTPRJ, CEMIP2, UPP1, PTPRC, SP140, FCGR2A, WDFY3, MSR1, KCTD12, TNFRSF10B, SULF2, VENTX, HLA-F, CLEC4D, ADAP2, BCL2L11, GCA, LSP1, ABCC6, ZBTB38, NPL, MYH11, OR13J1, C1QTNF7, GBP5, CFP, ARHGEF26, SIRPD, FOLR3, BACH1, CD163L1, ARAP1, GIMAP8, ALDH2, CLIP4, UGT2A3, SMCO4, STX3, ZNF697, CDC42EP3, MPZL2, CLEC4E, IL4I1, SDCBP, TBC1D2, FGD4, HSPA1L, C9orf72, ST3GAL5, TMEM150B, SCIMP, POU2F2, MAP3K7CL, MCEMP1, C1orf162, TMEM8B, TNFSF12, IGF2R, IL1R1, RNF213, NMBR, NHS, LIPN, RASSF4, TNFRSF1B, SIGLEC14, CD36, NAAA, SLC31A2, CT83, NLRC4, MOV10L1, CACNA2D3, TRPS1, FBXL5, CST5, CREB5, IFNGR2, CRISPLD2, IFIT2, TAGAP, CACNA2D4, HLA-E, SLC13A4, SEPTIN10, ARRDC5, RUBCNL, HFE, SLC37A2, CR1L, PCSK5, RPGRIP1, PTAFR, ZNF555, SLC43A2, SCPEP1, CMKLR1, CD300A, SEC14L2, ARK2C, CCRL2, NLRP12, S1PR3, BCDIN3D, IGIP, BPI, MGAT1, CSF1R, COPZ2, P2RX7, HNMT, C2, FPR2, CD1D, BEST1, SERPINA1, CD86, TRIM7, MYCL, ADORA3, KCNJ15, NRBP2, ARSG, AP1S2, SLC7A7, COL11A2, NBR1, TNFRSF14, FMO5, TIGAR, TLR2, HELZ2, SH3BP2, EVI2B, IRAG1, OLIG1, GIMAP1, TLR5, PLEKHO2, ECE1, HAS3, RAB31, MAN1C1, OAS1, PRKAA2, B3GALT4, CLEC6A, S100A6, CD52, MNDA, LDHD, ARHGEF11, EIF4E3, CALHM2, STEAP4, NRG1, CD1A, ID4, FHDC1, SIRPA, OLFM1, TLR8, LYNX1, CC2D2A, OPA3, HLA-DMB, ENTPD1, FZD1, FLVCR2, RABGAP1L, C5AR2

Column: JEM_20210582_TableS6.xlsx-SupplementaryTable_6-Unnamed_6
Caption: reduction, graph-based clustering, and cell type annotation (Fig. 1, C–I; Fig. S1 C; and **Table S6**)  shows scRNA-seq DEGs for each manually annotated cell type. Only genes with a positive log fold change for a given cell type are shown. Statistical significance is determined by Seurat’s implementation of the Wilcoxon rank-sum test  Click here for additional data file
Genes (1106): EHD3, MACROH2A1, ZBTB38, PCLAF, HBA2, SEC14L1, HSPD1, YWHAH, AKNA, PBXIP1, B2M, WDR11, DEFA3, MYOF, RUNX3, ITM2B, EMILIN2, HNRNPA2B1, CYLD, RNF130, RUNX2, SPCS3, MAPKAPK3, NR4A2, BTN3A2, MFAP3L, HNRNPM, CTSC, NCOR2, LDHB, ALPL, RNASE2, STON2, HLA-C, PTP4A2, TNFAIP2, TCL1A, ARRB2, TUBA1A, CTSG, PTPRC, AGPAT3, RBBP7, LRP1, MS4A1, CPNE3, YPEL3, ELL2, SLC15A4, CLEC4C, PARP1, CD93, DUT, RAP1B, GZMB, XPO6, LRG1, ACTB, PIK3AP1, HNRNPH1, ARHGAP9, MT-CYB, RPL13A, TPM3, WDFY4, HLA-DPA1, HSPH1, C1QA, ARPC1B, TNFRSF21, RGS1, MX2, MTSS1, LCK, CSF1R, TCF7, CYFIP2, HLA-DRB1, RPL6, RAB27B, ITGB1, S100A9, APP, MTDH, LRRC25, YWHAZ, CLU, S100A10, MMP8, OFD1, PKM, GNPTAB, RGS18, CHD3, TUBA4A, IL7R, CEACAM6, NCF4, HOPX, RASSF2, LPCAT1, PTPN6, PDIA4, GNAS, BANK1, CD38, RPL18A, NPC2, EHBP1L1, TRAT1, TAGLN2, RPS21, SIRPB1, TREML1, CFP, APLP2, DEFA4, CD74, DPYD, IRF2BP2, CD2, NASP, HLA-DQB2, TSPO, NIBAN1, PGD, DMTN, TRAF3IP3, MCM4, PTGS2, TLE3, TRIB1, PREX1, ADGRG1, SPIB, SAMHD1, TGFBI, JAML, TLR2, IRF4, RRM2, SET, IFIT2, FGR, DHFR, NAMPT, RTN3, TLR7, MARCKS, IL2RB, LAIR1, CD46, SLAMF7, BTG1, PNRC1, FERMT3, NABP1, ARPC2, FCRL3, TMEM123, ATP2B4, GGA2, SWAP70, ARHGEF12, CX3CR1, RPSA, TXNIP, CCT3, CAMP, RPS15, SYNE2, SRSF3, COTL1, JCHAIN, SNX18, MAP1A, EIF4A2, CTSH, GNAI2, FCER1A, PF4, STOM, PELI1, CD8A, ZFP36L2, CXCR1, MT-ND2, IGF2R, CYP1B1, PRKCH, CD6, MYC, CFL1, NUCLEOLIN, PPT1, NOSIP, RPS12, CD164, PPA1, NRP1, NACA, ITGB5, RPL8, CYP4F3, MS4A7, HNRNPAB, CDKN1C, MTURN, LGALS2, CTSS, MOB1B, S100A4, RPL19, SPTBN1, SLC25A6, MT-ATP6, MYOM2, C1QB, TCF7L2, FAU, OLFM4, ARPC5, PTPRCAP, ITGA6, MACF1, SSRP1, PEA15, KLRF1, CAP1, RNF149, MT-ND4, FOXP1, DDX60L, CD44, ACTR2, MZB1, SNN, RPL7A, PTGS1, MEFV, CREB5, AKAP12, CHI3L1, GNS, SERBP1, RPS29, USP1, RPL38, ZAP70, MBNL1, ITM2C, PPM1G, SEPTIN9, KIF11, PLEK, GSTK1, KMT2A, LSP1, SYNGR2, ANP32B, LGALSL, XBP1, BAZ1B, TNFRSF1B, HSP90B1, KLF10, POU2F2, LITAF, TNFAIP3, RAB11FIP1, MCM3, FCRL1, MYH9, IFITM3, FGFBP2, BCL11A, CEP78, LRRFIP1, FCRL5, LGMN, ADGRE2, CALM3, SLC25A5, HNRNPU, H1-2, ANXA3, EPB41L3, CYB561A3, BASP1, CCR7, SLC40A1, SMC1A, H2AZ1, IRF1, SH3BGRL, S100A11, BTF3, EIF2AK1, CKAP5, RALGPS2, FLOT1, DUSP5, ZFAT, LIMS1, TAL1, STAT3, CAMK4, NCOA4, RPS20, TOP2A, RPS5, KDM6B, GPR183, PSMB8, PSME2, LRP10, CFLAR, CPPED1, LMNB1, PPP2R5C, ABHD15, SMCHD1, CYTH4, CD63, RPL5, SCIMP, RUFY1, NFATC2, XRCC5, MTPN, MSL1, DNMT1, PABPC1, HLA-DQA1, IFIT1, HLA-DPB1, APOBR, VCL, SUPT16H, BOD1L1, EIF4B, TUBB, RPS16, DUSP2, RBL2, CD36, IVNS1ABP, RORA, GOLGA8A, CXXC5, MT-ND3, GCA, GAPDH, ANPEP, NDRG2, ARHGEF3, GOLGA8B, CFD, HBA1, LYST, TMSB4X, GLT1D1, SCRN1, FLT3, CYRIB, TCF4, RPL10, GRK3, TPI1, HMOX1, RRAS, GUCY1B1, CD52, FCGR2A, PTPN12, H2AC19, ODC1, BLVRB, IFI27, EZR, FFAR2, IFITM2, RPL34, CD19, CRIP1, ADD3, PLD4, RXRA, CD3E, S100P, TREM1, EPHB1, LMAN1, BCL2, GRB2, HADHA, RPS4X, CHD4, CTTN, CLEC4E, LILRB1, GZMH, AZU1, HNRNPC, APOL6, RAD21, MMP25, ITGAX, SUB1, SPECC1, OGFRL1, DNM3, RESF1, DEK, DEFA1, S1PR5, SLC2A3, ZNF106, RPS19, RPLP2, EIF4A3, SMC3, FBXL5, CENPE, ZC3HAV1, LRRK2, ZDHHC18, MYLK, RPL12, LEF1, TOPBP1, B4GALT1, KNL1, CAT, CAPNS1, CTSZ, TTC38, MLLT6, SH2D1B, SCAMP5, RBM3, PACSIN1, PLBD1, C1orf162, SMC4, CSF2RB, CD14, ENO1, TRIM58, RPL27, NOTCH2, UTRN, RPL7, H1-5, ANXA1, FYN, DUSP6, GBP1, CYBB, ARHGAP18, ATP5F1B, PGK1, PFN1, CD247, FRAT2, SLFN5, CMTM6, NCAPD2, PTMA, HELLS, INSIG1, STEAP4, NKTR, MS4A3, MATK, SNRPD2, SIGLEC1, LYZ, RPLP1, PIM1, MPIG6B, KCTD20, CALR, RPL35A, H1-4, RPS3A, SSH2, ABCA13, NCF1, ALDOA, UGCG, CST3, HDLBP, RPS8, PRKCB, CD37, ALCAM, CD4, EIF3C, TGFBR3, RPS18, ARG1, MSRB1, HSPA5, TLK1, FANCI, IL4R, VAMP8, ARHGAP6, PTPN18, VASP, CD79B, RPL15, ADGRE1, TNFRSF10C, S100A12, MT-CO1, AOAH, RIPOR2, IQGAP1, LTB, TPT1, HMGN2, RNASET2, CUX1, NRGN, GRAP2, PIP4K2A, H4C3, NAAA, TPX2, IL3RA, VMP1, AQP9, MEF2C, SETBP1, HLA-DQB1, CSF3R, SULF2, MAX, HLA-DMA, ITGA2B, PARK7, ALOX5AP, PFKFB2, ADAM8, ERP29, SLC11A1, F13A1, NINJ1, ANXA6, PLXNC1, SH3BGRL3, IER5, TALDO1, ARHGAP25, PPBP, NUCKS1, MCM5, FTL, IRF8, AIF1, HLA-B, TMC8, KLRD1, RPS2, GNG2, SYNE1, CEP55, CCDC186, PRSS23, MAPK14, FOS, IL6ST, PCNA, ZDHHC17, RETN, MXD1, WDR1, HSPA8, IL17RA, SORL1, SFT2D2, PLXNA4, SESN3, SEC11C, SMC6, BCL2A1, METTL9, HNRNPR, RPL3, TUT7, GLUL, EGLN1, ACRBP, ALOX5, HBB, RPL22, SOX4, ATM, MAL, CBFA2T3, RPS11, ARHGAP21, CD79A, PIK3R1, EEF2, RHOB, IER2, PAG1, BCL11B, TTC3, ADGRG3, HCLS1, TRABD2A, NPM1, ARHGDIB, SH2B3, INPP4B, PIK3IP1, EEF1A1, GSTP1, CMIP, TLN1, WASF2, MPP1, ABTB1, RPL14, H1-3, NCK2, CORO1C, BIRC3, PAK1, HSP90AB1, UNC119, TSPAN14, PICALM, ENDOD1, NFKBIA, RPS13, GATA2, COBLL1, NIBAN3, FCER1G, PRF1, LGALS1, ATP5F1A, PPM1K, SERPINA1, ATP8B2, CCL5, ANXA2, ITGA4, ASAH1, USP15, ECE1, CNDP2, PDE5A, CXCR4, IFI16, SRGN, KLRB1, CTDSPL, CTSB, CLC, MMD, MBD2, RPL13, GNG11, CNPY3, HBD, MCL1, MBP, HDGF, CALM1, RPS3, MPO, EFHD2, FAXDC2, RAB10, RPS14, DENND3, RGS2, DNASE1L3, FCMR, CAVIN2, HERPUD1, LTBP1, CD2AP, MCM6, RPL37A, BLNK, MAN1A1, LCP1, PPP1R14B, CDK6, RPL18, RHOA, DGKA, MGLL, GBP5, SCN9A, RHOC, IL32, SPARC, PF4V1, MYBL1, SPN, ABLIM1, DUSP1, PROK2, RPLP0, EIF3L, ANO6, IFI6, CD5, GAS6, TIMELESS, GAS7, HIVEP2, ARL4C, MYD88, BAZ2B, PGRMC1, LTA4H, SGK1, STMN1, IL1R2, EGR1, KIF2A, TMPO, ICAM3, ITGAL, ITK, TPM2, SLC25A37, IRF7, PSAP, DNAJA1, ITGB2, LAMP2, CCND2, BPI, SPOCK2, H3-3B, PLEKHA2, RPSA2, HNRNPA3, MGAM, MAPKAPK2, PTPRE, RPL27A, CD69, RPS27, RNF213, HCK, SELENOS, LILRA4, CD3G, SELL, RPS9, RPL32, VIM, TSPAN13, PTEN, RFLNB, WARS1, PTPRS, RPL10A, SHD, NADK, RGS10, DIAPH1, ZFP36, GPRIN3, CRISP3, CTSW, SH3BGRL2, TSC22D1, BCL6, AHR, ANXA5, FPR2, RPS6, ZFP36L1, AHNAK, ACTG1, RPS23, IRS2, RPS24, SLPI, GRN, CDC25B, PDIA6, LIMK2, PGLYRP1, MBOAT7, UBE2J1, ID2, FCGR3A, CLEC12A, LTF, CD83, CD8B, FCGRT, RPL23, TUBB1, RPS27A, RALB, IL13RA1, ATP6V0B, GMFG, PYGL, SEPTIN6, MME, PILRA, FCN1, LILRB4, NCAM1, PTGDS, CBX5, BTG2, CXCR2, SLC7A7, RPL4, EEF1B2, CEACAM8, YWHAQ, TBC1D4, MYDGF, RACK1, SATB1, CEBPB, GDI2, DDX5, MAFB, HP, CST7, SF3B1, HNRNPA1, SERPINF1, ACSL1, HLA-DMB, TPM4, LNPEP, SIGLEC10, NFKBIZ, PRKAR2B, MDFIC, R3HDM4, RPL11, BID, CCDC88C, KLF4, KLF6, CLEC10A, SPON2, KCNJ15, GPX1, HDC, MMP9, SEL1L3, TMEM176B, SARAF, ACTN1, EZH2, MNDA, ADAM28, UNC93B1, MYL6, SSR4, FPR1, SMPD3, UBE2B, TTN, KDM1B, P2RX5, HSP90AA1, MT-ND6, PPIA, MT-ND5, EVL, HNRNPD, NCF2, RNF11, CTSA, CD22, TMED10, GNLY, HLA-DQA2, PADI4, ETS1, COX4I1, OSM, C5AR1, LAPTM5, DYSF, SMC2, SPCS1, S100A8, SELP, MSN, TET2, HLA-DRB5, CD1C, DOCK5, VNN2, GZMA, NUMB, CPVL, ASPM, NOP53, STX3, RCAN3, KIF22, LIG1, H3-3A, IDH2, CLSPN, RRM1, VSIR, RPS25, JAK1, FCHSD2, FGL2, NSD2, CENPF, LST1, GBP2, PLAC8, HLA-DRA, MEGF9, ANP32E, S100A6, GAPT, JUN, IFRD1, DAB2, TKT, FCRLA, LCN2, PLA2G12A, CNST, SCPEP1, MARCHF2, DEFA1B, PHC2, PTAFR, VCAN, CD300E, LMO2, SLC2A6, AKAP19, PLEKHO1, APBB1IP, RPL9, IKZF1, CCDC88A, YWHAB, LYN, CKAP4, PTPRJ, PHEX, HIPK2, JMJD1C, OSBPL8, TYMP, CR1, ITGAM, ILF3, ITGB3, TACC1, HLA-E, ZFAND5, MKI67, MCM7, RPL24, NAP1L1, SLC38A1, IFIT3, NPC1, NKG7, RPL31, LILRA1, SMAP2, SOD1, TYROBP, CALM2, STAT5B, MPEG1, ATAD2, SAT1, FLNA, RAN, CD226, CORO1A, TRIB2, TMSB10, PRKDC, DIP2A, TMEM154, BAZ1A, OAZ1, SLC6A6, CEBPD, UBA52, RPS17, RASGRP1, SDCBP, H2AZ2, STK10, TIMP1, CTSD, UBN1, THBS1, HMGB2, AP1S2, SPTAN1, C12orf75, LILRA3, CXCL8, HLA-DOA, APMAP, H2AC6, CD163, MS4A6A, MAP3K1, EVI2B, MMRN1, TENT5C, FOSB, SOD2, CD3D, RSAD2, ARHGAP26, PPP1R15A, PLXDC2, RNF24, MT-CO3, HNRNPF, CASP1, VEGFB, UCP2, IL6R, CD86, TCN1, DPYSL2, PDIA3, LBR, HMGB1, FTH1, EIF4G2, NUSAP1, RRBP1, JUNB, RAB31, SERPINB1, RPS28, MARCHF1, MYO1F, CANX, CPA3, FLNB, PAX5, LAMP5, KLRG1, ATG16L2, RPL35, TBX21, DDX17, GNAZ, FCGR3B, CLEC7A, FYB1, TYMS, SCARB2, CDKN1A, ADA2, RPN2, DMXL2, PLXNB2, G0S2, LDHA, XRCC6, ELANE, CCDC50, SSR1, SSR3, PPP4R1, MAP3K7CL, RASSF3, SLC25A3, OGT, ALDH2, RAC1, EMB, YBX1, CIITA, SYK, RNASE6, MT-ND1, TSC22D3, TLR4, LILRB2, KCTD12, MT-CO2

Column: JEM_20210582_TableS15.xlsx-SupplementaryTable_15-Unnamed_6
Caption: control subjects. (C) Box plots depicting average expression of selected DEGs by monocytes (see **Table S15**)  shows DEGs for monocytes by severity. scRNA-seq DEGs for each severity class were calculated using FindAllMarkers  Click here for additional data file
Genes (497): FOLR3, SCRN1, NBPF10, C3AR1, UBA52, EEF1A1, ARHGAP4, SARAF, TBC1D9, CCNI, CSF3R, SAMD9, ETF1, TNFRSF1A, CFD, HERC5, KMT2C, ALDH3B1, HLA-DRA, EIF5, GNAS, IL7R, RNF130, HEXIM1, MS4A7, STAT1, RETN, FXR1, IVNS1ABP, H1-0, MBD2, ATF3, RNASET2, CFLAR, CCNL1, SELL, OAS2, ATG16L2, IL1R2, CXCR4, OAS3, ZFHX3, HIF1A, UBE2G2, MATR3, ATP2B1, CAST, IFITM1, ANKRD12, MS4A6A, GGNBP2, DUSP2, PRRC2C, LITAF, PPP1R15A, HP, EIF3A, RBBP6, ARL5B, CALM2, CNPY3, CCL5, NKTR, IFIT1, ARGLU1, CTSD, MKRN1, PDE4B, S100A9, CPVL, SPEN, TMEM167A, LGALS2, MAPK14, RIPOR2, CXCL8, YBX1, HLA-E, RSAD2, IL1B, ALDH1A1, CHURC1, TIMP1, THBS1, SENP6, CFL1, FOXO3, SLC11A1, GIMAP7, DDX21, CEP350, SHISA5, TBL1X, EEF1D, PHB2, PIM3, CD83, CDKN1A, CRIP1, SPN, COX4I1, MARCHF1, ERAP2, GADD45B, FLOT1, TPT1, BRK1, RRBP1, ANXA1, LUC7L3, TTC3, IFIT3, NIBAN1, KMT2E, WASHC2C, NACA, BRD2, EEF1B2, SERPING1, EIF3L, BNIP3L, DDX60L, LGALS1, HLA-DQA1, HNRNPDL, ARRB2, ALDH2, OGFRL1, MCL1, CSF1R, ANKRD11, ADAR, MYCBP2, NUCLEOLIN, MTARC1, PKM, CFP, RASSF5, PHC2, IDH1, PABPC1, GCA, VCAN, CRTAP, PLXDC2, HERPUD1, NAP1L1, TMEM154, CD74, GOLGB1, PRKX, MCEMP1, CKAP4, IFI44, SOCS3, ELF1, ARPC2, SIGLEC1, SLC16A3, GPX1, MAP4K4, CLU, EIF3F, GSTP1, LILRA3, MSRB1, PABPC4, MYLIP, SAMD9L, SETD2, CREB5, ICAM3, SFPQ, IFI16, NONO, FKBP5, SLC38A2, ITM2B, DNAJB1, S100A10, SRSF5, TET2, RBM39, CHD4, TXNIP, SEC11A, PRF1, NFE2L2, MTCH1, LAP3, SP100, OASL, CD14, DYSF, EIF4B, EIF4A3, ZNF106, FCGR1A, VEGFA, TPR, ATP5F1B, HNRNPA3, BLVRA, AMPD2, KLF4, GRN, TUFM, SLC25A37, IFIT2, CCR2, CDKN1C, PLBD1, XAF1, PTPRE, MX2, MXI1, CCDC88A, PRP4K, CALR, HP1BP3, PMAIP1, PTMA, SLC25A3, HIP1, CD36, EIF2AK2, GBP1, CD4, CMPK2, KLF10, FPR2, SLA, TOB1, GPR183, RUNX3, UBE2D3, CMTM3, ZFR, KLF3, RNASE2, CSDE1, JMJD1C, G0S2, NDUFV1, PLAUR, IER5, RNF213, RSL1D1, LGALS3BP, SRSF11, STAB1, IL10RA, HSPA1B, MEGF9, PTP4A2, ID2, RYBP, EIF3E, TLR2, HBEGF, TNF, EIF1, NCOA1, RASSF4, MIS18BP1, BPTF, FCGR3A, GASK1B, AKAP13, SPTLC2, EIF3H, PSAP, AP1S2, CD82, TIAM1, NLRP1, BAZ1A, SOD2, CTSH, TACC1, IL13RA1, HK3, ANP32B, HLA-DPB1, TSPO, S100A12, PLK2, CR1, HLA-DMA, DDX5, IFI27, PILRA, CAPG, SAT1, HLA-DMB, LDHA, IFNGR2, LTB, GNLY, NFE2, EEF2, IGBP1, POU2F2, ILF3, FOXP1, CANX, CD300LF, CRISPLD2, HSPA1A, PSME2, FAM20A, SREK1, CIRBP, MX1, PGD, PNISR, CD63, ANXA2, JUNB, LSP1, ATP1B3, PLSCR1, BCLAF1, CXCR2, PARP9, H1-3, SEPTIN9, SLC39A8, HADHA, CTSB, RGS2, NIPBL, HMGB2, PARP14, AUP1, JAK1, LRRFIP1, GM2A, OAS1, SORL1, RGCC, IQGAP2, KMT2A, EIF3C, ATF4, RBM3, CES1, LYZ, HELZ2, ITGA4, FOSB, RAB11FIP1, ANPEP, BTG2, H1-4, TAGAP, CTSS, ZNF331, RACK1, PTPRC, NIBAN2, CCNY, PNN, HLA-DQA2, AQP9, CUL1, WARS1, HBB, BOD1L1, OXA1L, EIF3K, VIM, SLC25A6, S100A8, FOS, EIF4A2, PDCD4, CD163, SERP1, PID1, PIM1, TNFRSF1B, RSRP1, REST, PER1, TKT, OTOF, CYP1B1, LDHB, AKAP9, MTDH, ASGR2, EPSTI1, IFITM3, PTGS2, SF3B1, LYN, SERPINB1, IFI44L, ACSL1, SCO2, TGFBI, FCGR3B, NOP53, CD44, TNFAIP2, HLA-B, TRIM22, HSP90AB1, YBX3, PNRC1, IRF7, TPI1, EIF2S3, EIF3D, CCR1, ARL4C, IFI6, EIF3CL, HLA-DQB1, PPM1F, ARRDC2, APOBEC3A, SRRM1, NR4A2, FBXW7, CCND3, BTG1, MNDA, FCGRT, DDX3X, JAK3, CHD1, PSMB9, B4GALT5, OSM, ENO1, F5, PTAFR, HSP90B1, CLEC12A, ZFC3H1, CTSA, SH3KBP1, GBP4, YPEL5, FBL, HLA-DRB5, PHF3, CD52, C5AR1, GBP5, AOAH, HLA-DRB1, LY6E, FPR1, TRIR, DTX3L, ATP5F1A, ENTPD1, SLC44A2, BABAM2, RBM25, LST1, ETS1, CD86, TSC22D3, SLC25A5, FNBP4, AHR, LMNB1, IQGAP1, PIK3R1, TNNT1, HBA2, PLAC8, BAZ2B, S100A4, RHOC, WAC, SFSWAP, MS4A4A, HLA-DPA1, TNFSF10, IFITM2, TGOLN2, CAMK1D, BTF3, AHCTF1, PPIG, IL17RA, TYMP, ISG15, IER2, SULF2, CXXC5, HSPA8

Column: JEM_20210582_TableS14.xlsx-SupplementaryTable_14-Unnamed_6
Caption: (see Materials and methods). (I) Box plots depicting average expression of selected DEGs (see **Table S14**)  shows DEGs for CD8 TEM cells by severity. scRNA-seq DEGs for each severity class were calculated using FindAllMarkers  Click here for additional data file
Genes (343): C9orf78, CTSC, OGT, TRERF1, SAMD9L, ACTR3, ZNF800, CXCR4, PDE3B, ERAP2, CHD1, CAST, JAK1, UBTF, S100A8, FOS, SPEN, STAT1, ETF1, PRKX, PCSK7, EIF3F, NLRP1, MOAP1, HSH2D, AUP1, XAF1, JMJD6, EEF1A1, HERPUD1, MYO1G, HELZ2, SAMD9, UTRN, GOLGA8A, CREBRF, WHAMM, CLK1, GLG1, DDX60, UBE2G2, FGFBP2, TNRC6B, TMC8, SORL1, JMY, OAS2, NAP1L1, ADAR, LAG3, GZMB, SPN, EPSTI1, SF3B1, TPT1, BTG2, H1-2, ACAP1, IRF7, TNFAIP3, CX3CR1, CSNK1G2, ENC1, FOSB, SERTAD1, IKZF2, IFITM1, SLFN5, PIK3R1, TCF7, STAT2, CITED2, PRRC2C, ARL6IP5, ANKRD12, BAZ2B, ANKRD11, CCNL1, MATK, PLCB2, ATRX, RGS2, RBMX, GOLGA8B, IFI44, KIF22, LDHB, SARAF, AKAP13, TIGIT, TAF3, BRD2, ZNF394, CEBPZ, CSDE1, CIRSR, MX2, RBM39, SRSF5, ELF1, DDX3X, FOXP1, SRSF7, STIP1, NIN, FTL, ARHGAP9, LGALS1, NKTR, SYNE2, FBXO33, H1-4, HERC6, MATR3, ARID4B, CIRBP, CHD4, EIF4B, RNF216, SRRM2, DTX3L, KIF5B, KTN1, HNRNPF, GGNBP2, FBL, SYNE1, WAC, SH3KBP1, KDM6A, EZR, ADD3, GBP5, SBDS, IFI6, NISCH, IFITM3, WASHC2C, PRF1, RBM38, TUBA4A, PARP8, JUN, LUC7L3, NR4A2, AMD1, EIF4A2, PLEK, GOLGA4, MYOM2, OFD1, THUMPD1, HERC5, TAF1D, NUCLEOLIN, DYNLT1, TPM4, H3-3B, CCNL2, HAUS3, HNRNPH3, HSP90AA1, GNAS, RNF213, EVL, CHD2, ATP2B1, NBPF10, HBB, NOP58, TPR, RGS1, CREBBP, PRPF40A, DDX60L, GIMAP7, NDUFV1, HSPH1, DUSP1, GADD45B, ACTB, PDE4D, MAP3K8, MX1, CD69, CALR, KAT6B, ZFP36, DUSP2, GOLGB1, AKAP9, MYO1F, TENT4B, WASHC2A, ZCCHC2, DDX24, TRIM22, FGL2, MYCBP2, KDM5D, PER1, FCRL3, FUS, GZMK, ITGA4, GNLY, EOMES, HNRNPU, TCIRG1, CNTRL, TRANK1, ZBTB1, EIF1, ZFP36L2, EIF2AK2, MYLIP, TERF2IP, TTC3, ATF4, ZNF683, DYNLL1, RSRP1, CDR2, KMT2A, PPP1R12A, LYZ, SFPQ, OGA, CCNT1, TAGAP, HNRNPA1, TSPYL2, EEF2, VIM, CD74, JUNB, PHF3, TSC22D3, PRDM2, RBM25, CD96, DGKA, SLFN12L, JMJD1C, BOD1L1, SEPTIN6, PNISR, SRSF11, HEXIM1, SLAMF7, IFI44L, ARID4A, IER2, TTN, ITM2A, ZNF331, SRRM1, PARP9, H1-3, RBM5, SPG11, ICAM3, BTG1, ISG15, KLRG1, SPTY2D1, ARHGAP4, IRF1, VPS13A, HSPA5, YPEL5, ITGA6, SREK1, PIM1, TENT5C, SRSF2, ILF3, BCLAF1, HSP90AB1, RSL1D1, OSER1, CCND2, YTHDC1, ACADVL, GIMAP4, FYB1, CDK5RAP3, NFKBIZ, H3-5, ISG20, RACK1, ANKRD36C, NOP53, RAD21, PTMA, PNRC1, IFIT3, NACA, IDI1, DDX3Y, VAMP2, EIF5, PARP14, GBP1, PNN, BCL2, PATL2, SLC38A2, ARGLU1, OAS1, CD81, ASH1L, OAS3, RSAD2, DMTF1, SLU7, NFKBIA, DNTTIP2, RBBP6, EIF3A, RLF, CD52, EIF3G, PABPC1, PIK3IP1, CASP1, CCR5, BLTP1, SETD2, PDE4B, PRP4K, SP100, YBX3, S100A9, HNRNPH1, TRA2B, RSRC2, CCDC88C, LPCAT1, H4C3, CCNI, HMGB2, MRPL10
